Paper: PMC6549297
Source: Rummagene, which extracts columns of genes from supplementary tables. Genes are given as human symbols even where the study used another organism, and not in the table's order.

Column: 12916_2019_1341_MOESM2_ESM.docx-4-Markers
Caption: basis of OS [36]. Five immune features were identified in the training cohort: CD3T, CD**2**  Table S1. The relationship between TRIS and clinicopathological variables. Table S2. Comparison of prognostic performance among postoperative variables and ICPI. Table S3. Comparison of prognostic performance among HCC staging systems and ICPI. Table S4. Components of 7 staging systems for hepatocellular carcinoma. Table S5. Antibody sources and staining conditions. (DOCX 28 kb)
Genes (9): CD27 CD14 CXCR5 CD8A CEACAM8 ITGAE B3GAT1 CD4 CD68
